Paper: PMC12395209
Source: Rummagene, which extracts columns of genes from supplementary tables. Genes are given as human symbols even where the study used another organism, and not in the table's order.

Column: jogh-15-04227.nxml-Table_1-SYMBOL
Genes (48): ACTN1, ALDOA, CAMK2G, CCND1, CCT2, CLTC, CPT1A, CREB3L1, CREBBP, CRTC1, CRY2, CYB5R3, DCLK1, EGFR, ETS1, GH1, GNAS, HABP2, HCRTR2, HSF1, IGF1R, INS, INS-IGF2, MAP2K7, MED1, NFE2L1, NOTCH1, OPCML, PCBP1, PDE4D, PDE6B, PDIA6, PIWIL1, PSMC1, RASSF8, SEC16A, SIAH2, SMC4, SREBF1, SRM, TBL3, TEF, TNF, TUBB, USP46, YTHDF2, ZNF44, ZNF704

Column: jogh-15-04227.nxml-Table_2-probeID; jogh-15-04227.nxml-Table_2-SYMBOL
Genes (18): BHLHE41, BTRC, CREB3, FBXO22, GABBR1, GCN1, HSF1, MED1, PABPC4, PDIA6, RAB1A, RANBP2, RPS6KA1, SMARCD3, SMC4, TET2, WDR77, YTHDF2
